Paper: PMC7339416
Source: Rummagene, which extracts columns of genes from supplementary tables. Genes are given as human symbols even where the study used another organism, and not in the table's order.

Column: 12864_2020_Article_6873.nxml--Unnamed_4
Caption: we identified A. aegypti ABC homologs employing human and D. melanogaster as queries (Table **1**)  Classification of ABC proteins subfamilies in Homo sapiens and Drosophila melanogasterSeq IDSMC1SMC4SMC2RAD50SMC5SMC6MSH2_MutSMSH6_MutSSMC3
Genes (7): SMC1A, RAD50, SMC5, SMC6, SMC3, SMC4, SMC2
